Paper: PMC4496855
Source: Rummagene, which extracts columns of genes from supplementary tables. Genes are given as human symbols even where the study used another organism, and not in the table's order.

Column: 12864_2015_1737_MOESM5_ESM.xlsx-Vesicle_mediated_transport-Standard_Name
Caption: and membranes are highly dynamic structures that respond to various forms of environmental stress [**5**]  ORFs related to vesicle mediated transport, lipid metabolic processes and mitochondria. This file contains a list of all the ORFs that were matched to these three Ontology (GO) terms (analysed with the AmiGO 2 database)
Genes (11): CYTH1, EXOC7, EYA1, MON2, NLRP2, NUDT10, SLA, TRAPPC10, TRAPPC8, USO1, VPS41
